Gene lists read by software from the paper's tables and supplementary files (Rummagene). Names were converted to human gene symbols, whatever the organism studied; row order is not kept.

Genes (25): ABLIM3 BRINP3 CD244 CFAP44 CFTR ETV6 GAR1 HSPA8 KCNB2 KCNH5 NFIL3 NPAS3 NRG2 PDE4B PDE5A PRKAG2 RYR2 SLIT2 SPACA1 STN1 TBC1D2B TSPYL1 TUSC1 WRN XKR9
Column: 1471-2350-8-S1-S2.nxml--Unnamed_6
Caption: Table **4A–C**  Associations of traits with SNPs in or near (up to 200 kb away) 6 well-replicated genes in the published literature with a p-value < 0.05 in either FBAT or GEECandidate GeneACEADRB1AGTAGTR1VEGFNOS34B. Associations of ETT traits4C. Associations of BA function traits

Genes (15): ASIC2 ASTN2 CD244 CNTN5 ETV6 GALNT13 KCNB2 LCE5A PAPPA PDE10A RYR2 SLIT2 UBE2L3 WDR72 ZSCAN20
Column: 1471-2350-8-S1-S2.nxml--In_near_Gene_within_60_kb

Genes (6): ACE ADRB1 AGT AGTR1 NOS3 VEGFA
Column: 1471-2350-8-S1-S2.nxml--4A_Associations_of_averaged_echo_traits

Paper: PMC1995617
